Source: Rummagene, which extracts columns of genes from supplementary tables. Genes are given as human symbols even where the study used another organism, and not in the table's order.

Genes (6): ANKRD26, ASXL1, ETV6, GATA2, RUNX1, TP53
Column: v1.xml-TABLE_1-Gene

Paper: PMC11104019
